Paper: PMC8825437
Source: Rummagene, which extracts columns of genes from supplementary tables. Genes are given as human symbols even where the study used another organism, and not in the table's order.

Column: 3511329.f1.docx-0-Genes
Caption: Table S1: differentially expressed genes in PBMCs from T1D patients compared to control group obtained in mRNA microarray experiments. Table S2: differentially expressed/enriched biological processes in PBMCs from T1D patients compared to the control group obtained using BRB-ArrayTools  Click here for additional data file
Genes (229): ACBD4, ACBD5, ADGRG1, ADM, ALAS2, ANXA3, APOBEC3A, APOBEC3B, APOL6, AQP9, AREG, ARL5B, ATF3, B3GAT1, BAMBI, BCL2A1, BEX3, BFSP1, C11orf96, C19orf33, CA6, CACNG6, CAMP, CCL2, CCL20, CCL3L3, CCL4, CCR2, CCRL2, CD69, CD83, CD8B, CDC42EP2, CDKN1C, CEACAM8, CENPK, CES1, CHI3L1, CISH, CLC, CLEC4G, CLEC4M, CNN1, COXFA4L3, CPA3, CSRNP1, CTSG, CXCL1, CXCL10, CXCL2, CXCL3, CXCL8, CYB5R2, DACT1, DDIT4, DDX3Y, DDX43, DEFA3, DEFA4, DEFB1, DOCK3, DPYSL4, DSP, DUSP1, DUSP2, EGR1, EGR2, EGR3, EIF1AY, EMP1, ENC1, ERAP1, ERAP2, EREG, FCRL5, FFAR2, FGFBP2, FHL2, FOLR3, FOS, FOSB, FOXB1, G0S2, GADD45B, GBP1, GOLGA6L6, GPR84, GSTT1, GZMB, GZMH, HAGHL, HBA2, HBD, HBEGF, HBG1, HCAR3, HKDC1, HLA-DQA2, HLA-DQB1, HP, HSPB9, ICAM1, ID1, IER2, IER3, IFNG, IL1A, IL1B, IL23A, IL4, IL6, ITGAD, JCHAIN, JUNB, KANK1, KCNJ2, KDM5D, KIF19, KIR2DS2, KRT72, KRTAP1-3, LAIR2, LDLR, LGALS2, LILRB5, LPL, LRRN3, LTF, MAB21L2, MAFB, MAFF, MAP3K7CL, MAPK8IP1, MARCKS, MARCO, MDGA1, METRNL, MME, MMP17, MT-ND6, MT1M, MYL9, MYOM2, NEBL, NECTIN2, NFKBIA, NFKBIZ, NKX1-2, NLRP3, NR4A2, NR4A3, NUAK1, OASL, OLFM4, OLIG1, OSM, PASK, PDGFRB, PDK4, PER1, PF4V1, PFKFB3, PFKL, PHLDA2, PIM3, PLA2G4C, PLAAT2, PLAUR, PLEK, PLK2, PNMA8A, PPIF, PPP1R15A, PPP1R17, PRF1, PROK2, PRSS23, PRSS36, PRUNE2, PSPH, PTGS2, PTX3, RAP1GAP2, RASIP1, RBPMS2, RCAN2, RGS1, RPS26, RPS4Y1, RPS4Y2, S100B, S1PR5, SCARF2, SCIMP, SELENBP1, SGK1, SHISA7, SIK1, SIRAL2, SLC1A7, SMAD1, SNAI1, SOCS3, SPOCD1, SPON2, SYNGR4, TACSTD2, TMEM176A, TMEM176B, TMEM95, TMTC1, TNF, TNFAIP3, TNFAIP6, TNFRSF17, TUBB2A, UCP3, UTS2, UTY, VASH1, VIT, VMO1, VSTM2L, WNT2B, ZFP36, ZFP57, ZFY, ZNF205, ZNF843
